Paper: PMC11296907
Source: Rummagene, which extracts columns of genes from supplementary tables. Genes are given as human symbols even where the study used another organism, and not in the table's order.

Column: v1.xml-Table_2-Gene
Genes (10): BLOC1S6 CD27 ITK LYST MAGT1 PRF1 RAB27A SH2D1A SLC7A7 UNC13D
